Paper: PMC1839099 (part 2 of 2)
Gene lists read by software from the paper's tables and supplementary files (Rummagene). Names were converted to human gene symbols, whatever the organism studied; row order is not kept.

Column: 1471-2164-8-73-S20.xls-Additional_file_20-Unnamed_5
Caption: Golub-score analysis identified a relatively poor discriminatory signal of **20**  Additional file 20Top 200 genes discriminating the fibrosarcomas from the remaining STS subtypes. The fibrosarcoma discriminators  Click here for file
Genes (161): ABCA3 ABHD2 ABI3BP ACAT2 ACTR1B ADGRB2 ALDH1A2 ALDH2 AMFR ARHGAP19 ARHGEF2 ARL2BP ARL5B ARSA ASIC1 ATP1B2 ATP5F1D ATP9A B4GALT5 BBS1 BCORL1 BEX3 BLOC1S1 BMI1 BMP7 BTG2 C5orf15 CACNA2D2 CAMP CAPN6 CD58 CDC37 CFHR1 CKLF CLIC1 COX6C CPXM1 CRLF1 CST1 CST3 CTSF CYP4V2 DENND4B DNM2 DPP9 DUSP2 DYNLT1 EDNRA EFS EIF4B ENAH ENOX2 EPHX1 EXTL2 EZR FNTB GCSH GFUS GLG1 GNG2 GPM6B GPX1 GPX4 GSTO1 GTF2A1 H1-0 HBS1L HLF HOOK2 IARS1 ID2 IGF2BP2 IGFBP2 IGFBP3 IGFBP5 IL11RA IL17RA ING4 IRF2BP2 ITFG1 ITM2A ITM2C JAM3 KCNQ2 KLF9 KLHL8 LEF1 LSR MAP2K6 MARCHF7 MBOAT2 MDK MFAP2 MGME1 MGP MGST1 MLLT11 MTUS1 NETO2 NFATC3 NOP16 NPC1 OLFM1 PCDHGC3 PER1 PFKM PLD3 PPP2R2C PRKCB PROM1 PRR3 PRRX1 PSMB3 PSMD9 PTGS2 PTMS PTPRG PUM2 RAB5IF RAD23B RBFOX2 RBM4 RBM6 RCN2 RHCG RPS27L RUVBL2 SACS SCN1B SDHB SEC61B SERTAD4 SFRP1 SLC1A3 SLC41A1 SLC44A1 SMC1A SMO SNX8 SRSF5 SSBP1 ST3GAL4 SYNGR3 TARBP1 TERF2IP TGFBR3 TM7SF2 TMC4 TMEM9 TRIB2 TSPAN3 TSPAN9 TTPAL TXN2 UBL5 UNK UQCR11 VANGL2 VPS11 ZNF142 ZNF354C

Column: 1471-2164-8-73-S21.xls-Additional_file_21-Unnamed_5
Caption: PLA2G12A, PLD1 and PLTP were overexpressed in the latter [see Additional files 2 and **21**]  Additional file 21Top 1000 genes discriminating the myxoid/round-cell liposarcomas from the dedifferentiated/pleomorphic liposarcomas. The genes distinguishing the myxoid/round-cell liposarcomas from the dedifferentiated/pleomorphic liposarcomas in an independent analysis of 19 liposarcoma samples including 3 xenografts  Click here for file
Genes (809): ABCC4 ABCG1 ABI3BP ACACB ACKR3 ACO1 ACOT9 ACSL4 ACTB ACTR3 ACVR1B ADAM9 ADAMTS9 ADGRE2 ADM AGT AIFM2 AKAP1 ALDOA ALG3 AMFR AMT ANKRD16 ANPEP ANXA1 ANXA4 AP2S1 APBB2 APEX1 APLP1 APLP2 APRT AR ARHGAP21 ARHGAP4 ARHGEF2 ARID5B ARL3 ARL4A ARL4C ARL4D ARL5B ARL6IP5 ARPC1B ASAP2 ASB6 ASGR1 ATF3 ATF4 ATG10 ATOX1 ATP11A ATP1A1 ATP5MC2 ATP6AP1 ATP6AP2 ATP6V0B ATP6V0E1 ATP9A AURKA B2M B3GLCT B4GALT5 BAG3 BASP1 BATF BCAR3 BCAT1 BCCIP BHLHE40 BRCA1 BTF3 BTG1 BTG2 BUB1 BYSL C14orf119 C1GALT1 C1GALT1C1 C1R C1S CAMK1 CAP1 CAP2 CAPG CAPN6 CAPNS1 CASC3 CASP6 CAST CBR3 CCDC80 CCL16 CCL5 CCN5 CCNA2 CCNB2 CCND1 CCND3 CD164 CD44 CD47 CD53 CD55 CD58 CD68 CD99 CDA CDC45 CDC6 CDH15 CDH16 CDIPT CDKN2C CDT1 CEMIP2 CENPA CETN1 CFH CFHR1 CHAF1B CHD3 CHD9 CHSY1 CKAP4 CKB CKLF CKS2 CLCC1 CLEC10A CLEC2B CLIC1 CLK2 CNN2 CNPY3 CNTNAP1 COG8 COL14A1 COL15A1 COL1A2 COL4A2 COL4A5 COMMD1 COPE COPG2 COPZ2 COX6C COX7C CPM CPNE6 CPSF4 CPZ CREB5 CREG1 CRTAM CRYL1 CSAD CSRP3 CTNND1 CTSA CTSB CTSC CUEDC2 CXCL12 CXCR4 CYB561 CYP1A1 CYP27A1 CYP2S1 CYTH3 DAAM1 DAAM2 DAD1 DAP DCC DCLK1 DCTN3 DCTN4 DDAH2 DDRGK1 DDX21 DDX46 DECR2 DENND4A DEPDC1 DGKD DHX30 DIO2 DLGAP4 DOCK1 DPH1 DPH3 DST DTX1 DUSP22 DUSP4 DYNC2I2 DYNLT3 DYRK2 DZIP3 E2F1 EBPL ECM1 ECM2 EDIL3 EFNA5 EIF1AY EIF2S2 EIF3J EIF3L EIF4B ELF4 ELL2 EMB EMILIN2 EMP3 ENO2 ENPP1 EPB41L4B EPB41L5 EPHB3 EPM2AIP1 ERG28 ERO1A ETFA EYA2 EZH1 EZR FABP5 FADD FAIM FAM13A FAM171B FAM32A FAM50A FARSA FBLN1 FDFT1 FERMT3 FEZ2 FHL2 FKBP5 FKBP9 FLII FLNC FN1 FNDC4 FOXF1 FOXN2 FOXP1 FRMD4A FRMD6 FSCN2 FTSJ1 FURIN FZD7 FZD8 GADD45B GAS2L3 GBP2 GCA GCAT GCN1 GCSH GDE1 GDPD5 GLIPR1 GLIS3 GLRX GLS GNAI2 GNB4 GNG11 GNG2 GNS GPC1 GPC3 GPM6B GRB2 GRN GSDME GSTT1 GUK1 GYG1 H2AZ1 HADH HADHA HCCS HCLS1 HDHD5 HEBP2 HERPUD1 HEXB HMG20A HNRNPA1 HNRNPH3 HOXA4 HOXA5 HOXA9 HPS3 HS3ST3B1 HSPA1L HTRA3 HYOU1 ID2 IDH1 IFI16 IFI27L2 IGF1R IGFBP5 IL10RB IL13RA1 IL1R1 IL22RA1 IL2RG IMMP2L IMPA2 IQGAP1 IRAK1 IRF4 ISG15 ITGAV ITGB1BP1 ITM2C ITPKB JAG1 JAZF1 KAT2B KCNN4 KDELR2 KDM5B KDSR KHDRBS3 KIF11 KIF23 KIF4A KIFAP3 KIFC1 KLF9 KLHL2 KMT5B KPNA2 KRAS LACTB2 LAIR1 LAMC1 LDB3 LEF1 LETMD1 LGALS1 LGALS3 LHFPL2 LHX2 LIFR LMAN2 LMO4 LPL LRIG1 LRPAP1 LSM14A LUC7L3 LUM LXN LY86 LZTS1 MAFB MAFK MAGEA11 MAGEA9 MAN2A1 MAN2A2 MAP1A MAP1B MAP2K6 MAP3K14 MAP3K3 MAP3K8 MAP4 MAP4K4 MAPK1IP1L MARCHF6 MASTL MBD2 MBTD1 MCM4 MDK ME1 MECOM MEIS2 MESD MICAL2 MITF MMAB MME MMP1 MOB1A MOBP MORC4 MOXD1 MPDZ MRPL27 MRPL45 MRPL48 MRPS6 MRTFB MS4A4A MT1E MT1F MT1H MT1X MT2A MTA3 MTURN MXI1 MYBL2 MYC MYH10 MYLK NAB1 NACA NAT14 NCAM2 NCAPH NCBP2 NCBP3 NCOA4 NCSTN NDE1 NDEL1 NDRG2 NDUFA10 NEDD4 NELL2 NFATC4 NFE2L1 NFIA NFIB NFKBIE NFKBIZ NHSL3 NID1 NID2 NLGN2 NLGN4X NME4 NOMO1 NPC1 NR2C2 NR4A1 NSF NSL1 NSUN2 NTNG1 NUCB1 NUCB2 NUDT1 NUP160 NUP62 NUSAP1 NXT2 OAZ1 OCIAD1 ODC1 OGA OSBPL3 OSER1 P3H3 P4HA2 PABPC1 PAFAH1B2 PAFAH1B3 PAM PARD6G PARP8 PBX3 PCNX1 PDE4DIP PDIA3 PDK3 PDS5A PEA15 PEG10 PELI1 PFDN1 PFKP PFN1 PGF PGK1 PHF19 PHLDB1 PIGC PIK3AP1 PIP4K2A PKD2 PKIA PLA2G12A PLA2G15 PLA2G4A PLAU PLAUR PLD1 PLEKHB2 PLEKHF1 PLEKHH2 PLIN3 PLK1 PLOD3 PLP2 PLPBP PLPP2 PLS3 PLTP PMM2 PMP22 PNRC1 POLB POLD4 POLI POM121 POSTN PPARG PPFIBP2 PPIA PPIC PPP2R1B PPP3CA PRAME PRC1 PRDX1 PRDX5 PRICKLE1 PRICKLE2 PRKCD PRKD3 PRLR PRNP PRPSAP1 PRRX1 PRSS23 PRTFDC1 PRXL2A PSAT1 PSMA7 PSMB8 PSMC4 PSRC1 PTAFR PTDSS1 PTGES PTGFR PTPRZ1 PTTG1 PVR PXK PYGB PYGM RAB11FIP2 RAB27A RAB32 RAB40C RAB5IF RABAC1 RACGAP1 RACK1 RAI14 RALA RANBP10 RANGAP1 RASL12 RASSF2 RBL1 RBM15B RBM25 RBM4 RBMX RDH5 REEP5 RER1 RERE RGL2 RGS10 RHOA RIOX1 RIT1 RNF141 RNF44 ROS1 RPIA RPL10A RPL15 RPL18 RPL23 RPL24 RPL29 RPL35A RPL39 RPL6 RPL7A RPL9 RPN1 RPN2 RPS10 RPS12 RPS13 RPS15A RPS16 RPS20 RPS23 RPS24 RPS25 RPS4X RPS4Y1 RPS7 RPS8 RPS9 RRM2 RUNX1 RUNX2 RUNX3 RUSC1 RUVBL2 RXYLT1 RYK RYR3 S100A11 S100A13 S100A4 SACK1D SAFB2 SAMD10 SAMHD1 SAP30 SAT1 SAXO6 SCARA3 SCPEP1 SDC2 SEC11A SEC13 SEL1L SELENOS SEMA4B SEMA6A SEMA6D SEPHS2 SERPINB8 SERPINE2 SERPINI1 SF3B5 SFRP1 SFRP4 SH3BGRL3 SH3BP5 SH3PXD2A SHANK2 SHB SHMT1 SHOX2 SIK2 SINHCAF SIPA1L1 SKA3 SLC16A1 SLC16A2 SLC1A3 SLC1A5 SLC25A24 SLC25A6 SLC26A6 SLC27A4 SLC30A5 SLC35D2 SLC35E3 SLC39A1 SLC39A10 SLC3A2 SLC66A3 SLC6A8 SLC7A2 SLC9A6 SLC9A9 SLC9D1 SLIT3 SMAD6 SMARCA1 SMCO4 SMIM3 SMN2 SMPD1 SNAP29 SNRNP200 SNRPE SNX2 SOAT1 SOX4 SPCS1 SPTSSA SQSTM1 SRGAP1 SRPRB SRRM1 SRSF10 SRSF5 SSR3 SSX2IP ST13 ST3GAL6 STK35 STS STX6 SUN2 SYNM TACC3 TAF6L TAGLN2 TARBP1 TBC1D16 TBC1D4 TBPL1 TBX3 TCERG1 TCF19 TEAD2 TERF2IP TERT TFAM TFPI2 THBS2 THBS3 TIA1 TICAM2 TK1 TLNRD1 TLX2 TM7SF2 TMBIM6 TMED9 TMEFF1 TMEM131L TMEM176B TMEM37 TMEM38B TMEM59 TMEM97 TMSB4X TMTC1 TNFAIP6 TNFRSF4 TOP2A TOX TOX3 TP53INP1 TPX2 TRA2B TRAF1 TRAF3 TRAK2 TRAM1 TRIM44 TSC22D1 TSC22D3 TSFM TSPYL5 TUBA1A TUBA4A TUBG1 TWSG1 TYROBP UAP1 UBB UBE2C UBE2E2 UBE2J2 UBE2Q1 UFD1 UNC5B UTP4 UTRN VAT1 VWA5A WASHC3 WASL WDR1 WDR19 WDR31 WDR45 WEE1 WSB1 WWP1 XPO5 XRCC1 YTHDF2 YWHAG YWHAH ZBTB10 ZCCHC3 ZDHHC13 ZFP91 ZKSCAN1 ZNF195 ZNF219 ZNF232 ZNF354A ZNF587 ZNF74 ZNF84 ZNF875 ZNHIT3 ZP3

Column: 1471-2164-8-73-S8.xls-Additional_file_8-Unnamed_5
Caption: involved in protein transport, lipid metabolism and kinase activity [see Additional files 7 and **8**]  Additional file 8Top 1500 genes discriminating the GIST from the remaining STS subtypes. The GIST discriminators  Click here for file
Genes (1196): AAMP AATF ABCA3 ABCC4 ABCC6 ABI2 ACAD10 ACADM ACHE ACOT7 ACOT9 ACOX1 ACOX3 ACSL1 ACSL3 ACSL5 ACTB ADAM10 ADAM12 ADAM15 ADAM17 ADARB1 ADGRF5 ADGRG1 ADGRL2 ADHFE1 ADIPOR1 ADPGK ADPRS ADRM1 ADSL AEBP1 AEBP2 AFAP1L2 AFDN AGO4 AGPAT3 AHCYL1 AHNAK AHSP AK2 AKAP12 AKAP6 AKR1A1 AKR1C1 AKR1C2 AKR1C3 AKR7A2 AKTIP ALDH1A2 ALDH2 ALDH3A2 ALDOA ALDOC ALG1 ALOX5AP ALPL AMOTL2 AMPD3 ANAPC16 ANAPC7 ANGPTL2 ANKH ANKRD16 ANO6 ANP32B ANPEP ANXA1 ANXA3 ANXA4 ANXA5 AOC3 AP3S1 AP4B1 APBB1 APBB3 APEH APEX1 APLP1 APLP2 APOC1 APOL1 APP AQP1 ARCN1 AREL1 ARF1 ARF3 ARFGAP2 ARFGEF1 ARHGAP17 ARHGAP21 ARHGAP26 ARHGAP4 ARHGEF2 ARID2 ARL1 ARL4A ARL4D ARL5B ARPC2 ARPC5 ARPP19 ARRB2 ASAP2 ATAD2 ATF3 ATF4 ATF5 ATG4A ATOX1 ATP10D ATP1A1 ATP5MC3 ATP6V0A1 ATP6V0B ATP6V0E1 ATP6V1A ATXN10 AXIN2 B3GALT6 BAD BAG4 BASP1 BBS1 BCAP29 BCAP31 BCAT1 BCL10 BEX2 BHLHE40 BICD2 BID BLCAP BLMH BLOC1S6 BMP1 BMP2 BMP4 BRPF1 BSCL2 BSG BST2 BTD BTF3 BTG2 BTN3A1 C14orf119 C14orf132 C19orf25 C1GALT1 C1S C2CD2 C4A C6orf62 CA12 CA2 CABYR CACYBP CALHM2 CALR CAMK2D CAND2 CAPG CAPZA1 CASP8AP2 CAV1 CBFB CCN1 CCN2 CCN5 CCNB2 CCND3 CCNG1 CCNL1 CCNL2 CCPG1 CCT8 CD300A CD81 CD99 CDC16 CDC25C CDC42EP2 CDC42EP3 CDC5L CDC7 CDH15 CDK5R1 CDK9 CEBPZ CEMIP2 CENPC CEP68 CERS5 CFAP298 CFB CFH CFHR1 CGREF1 CHD2 CHN1 CHSY1 CISH CIT CKS1B CKS2 CLASP2 CLDN1 CLTC CMPK1 CNIH1 CNN2 CNN3 CNNM1 CNOT4 CNPPD1 COBL COG2 COG5 COL12A1 COL1A2 COL21A1 COL3A1 COL4A5 COL5A1 COL5A3 COL6A3 COL7A1 COL8A1 COMMD1 COMMD10 COMMD6 COPG2 COPS3 COPS6 CORO7 COX17 COX7C COX8A CPD CPLX1 CPM CPNE3 CPXM1 CREB3 CRIP1 CRTAM CRY1 CSNK1D CSNK1E CSRNP2 CSRP1 CTBP1 CTBS CTDSPL CTPS1 CTSC CTSL CTSV CTSZ CXCL1 CXCL14 CXCR4 CYB561D2 CYB5B CYCS CYP4V2 DAB2 DAD1 DAZAP2 DCC DCTN1 DDAH1 DDAH2 DDT DDX10 DDX20 DDX21 DDX23 DDX47 DDX5 DENND2B DEPDC1 DGCR6L DIAPH2 DIDO1 DKC1 DKK3 DLG4 DLK1 DNAJB5 DNAJC11 DNAJC8 DNAL4 DNM1 DNMT3B DOCK6 DPCD DPH5 DR1 DTWD1 DTX3L DUSP22 DUT DYNC1H1 DYNLL2 DYRK4 DZIP3 E2F4 EBF1 EBNA1BP2 ECM2 EDC4 EDIL3 EDNRA EEF2K EFCAB14 EFHD1 EFNB1 EID1 EIF3D EIF3I EIF3J EIF3L EIF4A3 EIF5A ELAVL1 ELF1 ELL2 EMILIN2 ENAH ENOX2 ENPP1 EPAS1 EPHA4 EPHB4 EPHX1 ERCC8 ERLIN1 ERLIN2 ESAM ESD ESYT2 ETFA ETFB ETV1 EXOC2 EXTL3 EZR F8A1 FAM171B FAM20B FAM217B FAM32A FAN1 FAP FAU FBL FBLN2 FBXL14 FBXL18 FBXO25 FCGR2B FCGRT FDFT1 FGF2 FGF7 FHIT FHL2 FHL3 FHOD3 FKBP1A FKBP5 FKBP8 FLI1 FNTA FOXF1 FOXJ2 FOXM1 FOXP1 FRG1 FSIP1 FTSJ1 GABRA6 GABRE GADD45B GAK GALK2 GALNT3 GALT GAS1 GAS2L3 GATAD2B GCAT GDAP1 GDE1 GDI2 GDPD5 GET1 GFPT2 GGA2 GGT1 GGTLC2 GHR GLIPR1 GLS GLUL GLYR1 GMFB GNA12 GNAI3 GNB4 GNG11 GNG12 GNPNAT1 GOLGA7 GOLPH3L GOT2 GPA33 GPNMB GPR19 GRK5 GTF2A2 GTF2B GTPBP1 GUCD1 GUCY1A1 H2AZ1 HACD2 HARS2 HDAC2 HDGF HDHD5 HEBP1 HECTD1 HERC1 HEXA HHEX HIGD1A HILPDA HIPK2 HIPK3 HIRA HK2 HLA-C HLA-DQB1 HLA-G HLF HM13 HMGB1 HMGB3 HMGXB4 HMOX1 HNMT HNRNPK HOMER1 HOXA4 HOXA9 HOXC6 HPS3 HSD17B12 HSF2 HSP90AB1 HSPA8 HSPA9 HYPK IDH2 IFNGR1 IFNGR2 IFT22 IFT52 IGBP1 IGF2 IGFBP5 IGFBP7 IL10RB IL12A IL18BP IL4R ILF2 ILRUN IMPA2 ING5 INHBA IPO5 IQGAP1 IRAK1 IRF1 IRF2BPL ISG20 ITGB1BP1 ITGB3BP ITM2C IVNS1ABP JADE2 JAG1 JAK3 JAZF1 JUN KAT2B KAT6A KATNA1 KBTBD4 KCNH2 KCNMB4 KCTD15 KCTD9 KDM1A KDM3B KDM6A KHK KIF21B KIF23 KIF2C KIT KITLG KLF1 KLF4 KLF6 KLF9 KMT5B KRIT1 KRR1 KRT18 L3MBTL1 LACTB2 LAMA1 LAMC1 LAMTOR5 LANCL1 LAPTM4A LBH LBR LCLAT1 LDB3 LEF1 LGALS3 LGALS3BP LGALS8 LGMN LHFPL2 LHX4 LIMS3 LITAF LMAN2 LMBR1 LMCD1 LMNB2 LMO2 LOX LOXL2 LPAR6 LPL LRBA LRP4 LRRC17 LRRC8B LSAMP LSM2 LSR LTBP1 LXN LY86 LYPD3 LZTS2 MACF1 MAD1L1 MAD2L2 MADD MAF MAFB MAFK MAGEA10 MAGED2 MAGOH MALL MAN1A1 MAN1C1 MAN2A2 MANBA MANBAL MAP1B MAP2K1 MAP2K6 MAP3K1 MAP3K4 MAP3K6 MAP4K4 MAP7 MAPK1 MAPK6 MAPK9 MAT2B MBOAT2 MBTD1 MCAM MCM5 MDH2 MEA1 MECOM MED6 MEGF9 MEIS1 MEOX2 MFAP1 MFAP4 MGLL MGST1 MGST2 MITF MKRN1 MLF2 MLPH MLXIP MMAB MOB3A MOBP MON1B MOXD1 MPC1 MPST MRE11 MRGBP MRPL1 MRPL37 MRPL48 MRPS11 MRPS15 MRPS22 MS4A4A MSC MSX2 MT1X MTG2 MTHFD1 MTHFD2 MTIF2 MVD MVK MYBL2 MYC MYLK MYO1B MYO6 NAMPT NAP1L4 NAPB NARF NAV1 NBL1 NCAM1 NCAM2 NCKAP1 NCKIPSD NDEL1 NDUFA2 NDUFB3 NDUFB8 NEBL NECTIN2 NEDD9 NEK3 NELL2 NES NETO2 NFATC3 NFE2L1 NFIB NFIL3 NHSL3 NID1 NID2 NIP7 NISCH NMB NMD3 NME4 NOA1 NOMO1 NOP10 NOTCH1 NOTCH2 NOTCH3 NPLOC4 NPTX1 NR1H2 NRBF2 NRDC NSUN4 NT5C3A NUAK1 NUCB1 NUDT1 NUDT4 NUP107 NUP133 NUP50 NUP54 OCIAD1 ODC1 OLFML2A OSBPL10 OSBPL9 OSGIN2 OSTC OTUB1 OXA1L P3H1 P4HA2 PA2G4 PABPC1 PADI4 PAFAH1B2 PAK4 PAQR8 PARD6B PARK7 PARL PARP6 PAX6 PCBD1 PCDHB2 PCDHB7 PCF11 PCOLCE PCSK5 PCSK6 PCYOX1 PDCD4 PDE1A PDE4B PDE7A PDGFRA PDGFRB PDLIM3 PER3 PEX13 PEX7 PFAS PFKFB4 PFKL PFKM PGM2L1 PHC2 PHF1 PHF2 PHKB PHKG2 PIGF PIGQ PIK3CB PIK3CG PIK3R1 PIM1 PIM2 PINX1 PITHD1 PITPNM1 PJA2 PKIA PLA2G12A PLA2G4B PLAAT4 PLAU PLEKHA6 PLEKHB2 PLEKHH2 PLEKHM2 PLEKHO2 PLIN2 PLOD2 PLS3 PLTP PMP22 PNN PNPT1 PODXL POLH POLI POLR2F POLR3E POM121 POSTN POU2F1 PPARG PPIA PPIB PPIC PPIH PPIL2 PPM1E PPM1F PPM1H PPP1R12C PPP1R7 PPP2R1A PPP2R3A PRC1 PRDX2 PREX1 PRICKLE2 PRKCD PRKCQ PRKD3 PRKRIP1 PRMT2 PRMT5 PROM1 PRORP PRPF4 PRPF8 PRRX1 PSAT1 PSEN1 PSMA4 PSMA7 PSMB1 PSMB10 PSMB7 PSMB8 PSMC6 PSMD1 PSMD5 PSMF1 PTGFRN PTGIS PTGR1 PTH1R PTMS PTPN12 PTPN3 PTPRB PTPRH PTPRN PTPRN2 PTPRZ1 PTS PTTG1IP PURA PVR PXDN PYGM RAB11A RAB31 RAB32 RAB43 RAB5A RACK1 RAD23B RALA RALGAPB RALGDS RAMP2 RANBP1 RARG RASL12 RBBP4 RBPMS RBX1 RCC1 RGS8 RHCG RHOB RHOBTB3 RHPN2 RIC3 RIOK1 RIOK3 RLF RNF19A RNF38 ROCK2 ROS1 RPA2 RPF2 RPIA RPL10L RPL12 RPL17 RPL18 RPL23 RPL24 RPL29 RPL30 RPL35 RPL35A RPL36AL RPL39 RPL5 RPL6 RPL7A RPL9 RPN2 RPS10 RPS12 RPS13 RPS15A RPS19 RPS21 RPS23 RPS24 RPS25 RPS27 RPS27A RPS4X RPS8 RPS9 RRAGD RSAD1 RSL24D1 RTCB RTP4 RTRAF RUNX1 RUNX2 S100A11 S100A4 SAMD4A SAMD9L SAT1 SAV1 SC5D SCCPDH SCFD1 SCLY SCOC SEC11A SEC24B SEC61A1 SEC61B SELENOS SEMA3A SEMA3C SENP2 SEPHS2 SEPTIN2 SERINC2 SERPINF1 SERPING1 SERPINH1 SET SF3A3 SFRP1 SFRP4 SGCB SGK1 SH3BGRL3 SH3BP4 SH3BP5 SH3GLB1 SH3PXD2A SH3PXD2B SHISAL1 SHLD2 SHMT2 SIM2 SINHCAF SIRPA SKAP2 SLC12A2 SLC12A7 SLC17A3 SLC19A2 SLC25A22 SLC25A24 SLC25A3 SLC29A1 SLC2A1 SLC2A10 SLC2A13 SLC2A3 SLC35A4 SLC35H1 SLC36A4 SLC37A4 SLC38A1 SLC39A4 SLC39A8 SLC43A3 SLC5A10 SLC66A2 SLC6A8 SLC7A2 SLC7A5 SLC7A7 SLC9A8 SLCO2A1 SLCO3A1 SMAD3 SMARCA4 SMC2 SMPD1 SMS SMTN SMURF1 SMYD4 SNAI2 SNAPC1 SNCAIP SNF8 SNRNP200 SNRNP40 SNRPD3 SNTB1 SNW1 SNX19 SNX6 SOCS1 SORBS3 SOX4 SPARC SPCS1 SPECC1 SPOCK1 SPOP SPPL3 SPRED2 SPTB SRA1 SRP68 SRPRB SRRM1 SRSF11 SS18L2 SSH2 SSR3 SSR4 SSU72 ST13 ST3GAL6 ST7 ST8SIA3 ST8SIA4 STAM STARD4 STAT3 STC1 STK17A STK17B STON2 STRN4 STX12 STXBP6 SUMF2 SUN2 SWAP70 SYNGR2 SYNGR3 SYNM SYNPO TACC1 TAF11 TAF12 TAF6L TAF7 TAFA1 TAGLN2 TAL1 TAP1 TAPBP TARS1 TBC1D4 TBC1D5 TBL1X TBPL1 TCEA3 TCF3 TEAD2 TENT5C TERF2IP TES TEX264 TGFA TGFBR3 THAP5 THBS2 THOC5 TIGD2 TIMM10B TIMM9 TK1 TKT TLE3 TLE4 TLN1 TLNRD1 TLX2 TM4SF1 TM9SF1 TMED2 TMED7 TMEM176B TMEM245 TMEM37 TMEM50B TMEM59 TMOD3 TMPO TNC TNFRSF10B TNFRSF11B TNK2 TNS1 TOX TOX2 TPD52L1 TPM2 TRANK1 TRAPPC3 TRDMT1 TRIB2 TRIM22 TRIM41 TRIM44 TRNAU1AP TRRAP TSC22D1 TSNAX TSPAN13 TSPAN14 TSPAN9 TSPYL5 TTC4 TTC7A TTL TTLL3 TUBG1 TULP4 TXNL4A TXNRD1 UBA2 UBA52 UBB UBE2C UBE2L6 UCKL1 UFD1 UGCG UHMK1 UHRF2 UNC13B UPP1 UQCR11 USH1C USP34 USP38 USP8 UTP11 UTRN VAMP1 VAMP2 VAMP8 VCP VKORC1L1 VMP1 VPS11 VPS28 VPS41 VPS4B VTA1 VTI1B WASF2 WBP2 WDR3 WDR45 WWP2 XCL1 XK XPC XPO5 XPR1 YARS1 YBX3 YEATS2 YIF1A YTHDF2 YWHAH YWHAZ ZBTB34 ZDHHC6 ZEB2 ZFHX3 ZMPSTE24 ZMYM4 ZNF106 ZNF217 ZNF22 ZNF24 ZNF354C ZNF516 ZNF74 ZNF75A ZRANB2 ZSWIM8 ZZZ3
